Paper: PMC11670365
Gene lists read by software from the paper's tables and supplementary files (Rummagene). Names were converted to human gene symbols, whatever the organism studied; row order is not kept.

Column: 40246_2024_Article_712.nxml-Table_1-Gene
Genes (11): ADM, ANP32B, CSRP2, EIF2S2, LRG1, PGAM1, PSMD2, PTGES3, PYGL, RNF149, SNX6
